Paper: PMC3349233
Gene lists read by software from the paper's tables and supplementary files (Rummagene). Names were converted to human gene symbols, whatever the organism studied; row order is not kept.

Column: NIHMS47188-supplement-supp_data.xlsx-Suppl_Data_5-gene
Genes (64): AKT2, ALK, AMER1, APC, BRAF, BRCA1, BRCA2, CCND1, CCND2, CCND3, CDH1, CDK4, CDK6, CDKN2A, CDKN2C, CTNNB1, EGFR, ERBB2, EZH2, FBXW7, FGFR2, FGFR3, FLCN, FLT3, GNAS, HRAS, IDH1, JAK2, KDM5C, KDM6A, KDR, KIT, KRAS, MAP2K4, MDM2, MET, MLH1, MLLT3, MSH2, MSH6, MYC, MYCL, MYCN, NF1, NF2, NOTCH1, NRAS, PDGFRA, PIK3CA, PIK3R1, PTEN, RB1, RUNX1, SETD2, SMAD4, SMARCA4, SMARCB1, SMO, SOCS1, STK11, TET2, TP53, TSC1, VHL

Column: NIHMS47188-supplement-supp_data.xlsx-Suppl_Data_8-Unnamed_0
Genes (164): ABL2, ACSL3, AFDN, AFF3, AKT2, ALK, ARID1A, ARNT, ATIC, ATM, BCL11A, BCL11B, BCL6, BCL9, BLM, BMPR1A, BRAF, BTG1, BUB1B, CARS1, CBFB, CCNB1IP1, CCND2, CDH1, CDK6, CDX2, CEBPA, CHN1, CIITA, COL1A1, COX6C, CREB3L1, CTNNB1, DAXX, DNMT3A, EGFR, EIF4A2, ERBB2, ERC1, ERCC4, ETV4, ETV6, EWSR1, EXT2, EZH2, FANCA, FANCE, FCGR2B, FCRL4, FGFR1, FLI1, FNBP1, FOXO3, FUS, GAS7, GNAQ, GOPC, GPC3, HOXC11, HOXD11, HOXD13, IDH1, IDH2, IKZF1, IL2, IL21R, IL6ST, JAK1, JAK2, JAK3, JUN, KDM5A, KDR, KDSR, KIT, KNL1, KRAS, KTN1, LIFR, LMO2, MAFB, MALT1, MAML2, MAP2K4, MDM2, MDM4, MECOM, MET, MITF, MLLT11, MUC1, MUTYH, MYB, MYC, MYCL, MYD88, MYH11, MYH9, NACA, NCOA2, NCOA4, NF2, NFE2L2, NFIB, NOTCH2, NRAS, NSD1, NSD2, NSD3, NTRK1, NTRK3, NUP98, OLIG2, PAFAH1B2, PALB2, PAX3, PBX1, PCM1, PDE4DIP, PDGFRB, PIM1, PLAG1, PMS1, POU2AF1, PPARG, PPP2R1A, PRCC, PRF1, PRKAR1A, PRRX1, PTEN, RAF1, RB1, RBM15, REL, RET, ROS1, RPL22, RPN1, SDHC, SEPTIN5, SETD2, SH3GL1, SOCS1, SRGAP3, SRSF3, SS18, TCEA1, TCF12, TFPT, TNFRSF17, TP53, TPM3, TPM4, TRIP11, TSC1, TSC2, WAS, WRN, WT1, XPA, XPC, ZNF331, ZNF384

Column: NIHMS47188-supplement-supp_data.xlsx-Suppl_Data_11-Copy_number_data_across_426_genes_used_in_the_Elastic_Net_modeling
Genes (411): ABI1, ABL1, ABL2, ACKR3, ACSL3, ACSL6, AFDN, AFF1, AFF3, AFF4, AKAP9, AKT1, AKT2, ALK, AMER1, APC, ARHGAP26, ARHGEF12, ARNT, ASPSCR1, ASXL1, ATF1, ATIC, ATM, BCL10, BCL11A, BCL11B, BCL2, BCL3, BCL6, BCL7A, BCL9, BCR, BIRC3, BLM, BMPR1A, BRAF, BRCA1, BRCA2, BRD3, BRD4, BRIP1, BTG1, BUB1B, CANT1, CARD11, CARS1, CBFA2T3, CBFB, CBL, CBLB, CBLC, CCDC6, CCNB1IP1, CCND1, CCND2, CCND3, CCNL1, CD74, CDC73, CDH1, CDH11, CDK4, CDK6, CDKN2A, CDKN2C, CDX2, CEBPA, CEP43, CHCHD7, CHEK2, CHIC2, CHN1, CIC, CIITA, CLP1, CLTC, CLTCL1, CNBP, COL1A1, COX6C, CREB1, CREB3L2, CREBBP, CRTC1, CRTC3, CTNNB1, CYLD, DDB2, DDIT3, DDX10, DDX5, DDX6, DEK, DICER1, DUX4, EGFR, EIF4A2, ELF4, ELK4, ELL, ELN, EML4, EP300, EPS15, ERBB2, ERC1, ERCC2, ERCC3, ERCC4, ERCC5, ERG, ETV1, ETV4, ETV5, ETV6, EWSR1, EXT1, EXT2, EZH2, FANCA, FANCC, FANCD2, FANCE, FANCF, FANCG, FAS, FBXW7, FCGR2B, FCRL4, FEV, FGFR1, FGFR2, FGFR3, FH, FIP1L1, FLCN, FLI1, FLT3, FNBP1, FOXL2, FOXO1, FOXO3, FOXO4, FOXP1, FSTL3, FUS, GAS7, GATA1, GATA2, GMPS, GNAQ, GNAS, GOLGA5, GOPC, GPC3, GPHN, H4C9, HERPUD1, HIP1, HLF, HMGA1, HMGA2, HNF1A, HNRNPA2B1, HOOK3, HOXA11, HOXA13, HOXA9, HOXC11, HOXC13, HOXD11, HOXD13, HRAS, HSP90AA1, HSP90AB1, IDH1, IDH2, IGH, IGK, IGL, IKZF1, IL2, IL21R, IL6ST, IRF4, ITK, JAK2, JAK3, JAZF1, KAT6A, KAT6B, KDM5A, KDM6A, KDR, KDSR, KIAA1549, KIT, KLF6, KLK2, KMT2A, KNL1, KRAS, KTN1, LASP1, LCK, LCP1, LHFPL6, LIFR, LMO1, LMO2, LPP, LYL1, MAF, MAFB, MALT1, MAML2, MAP2K4, MDM2, MDM4, MECOM, MEN1, MET, MITF, MLF1, MLH1, MLLT1, MLLT10, MLLT11, MLLT3, MLLT6, MN1, MNX1, MPL, MRTFA, MSH2, MSH6, MSI2, MSN, MST1R, MTCP1, MUC1, MUTYH, MYC, MYCL, MYCN, MYH11, MYH9, NACA, NCAPD2, NCAPD3, NCAPG, NCAPG2, NCAPH, NCAPH2, NCKIPSD, NCOA1, NCOA2, NCOA4, NF1, NF2, NFKB2, NIN, NONO, NOTCH1, NOTCH2, NPM1, NR4A3, NRAS, NSD1, NSD2, NSD3, NTRK1, NTRK3, NUMA1, NUP214, NUP98, NUTM1, OLIG2, OMD, PAFAH1B2, PALB2, PATZ1, PAX3, PAX5, PAX7, PAX8, PBX1, PCM1, PCSK7, PDE4DIP, PDGFB, PDGFRA, PDGFRB, PER1, PHOX2B, PICALM, PIK3CA, PIK3R1, PIM1, PLAG1, PML, PMS1, PMS2, POU2AF1, POU5F1, PPARG, PRCC, PRDM16, PRF1, PRKAR1A, PRRX1, PSIP1, PTCH1, PTEN, PTPN11, RABEP1, RAD51B, RAF1, RANBP17, RAP1GDS1, RARA, RB1, RBM15, RECQL4, REL, RET, RHOH, RNF213, ROS1, RPL22, RPN1, RUNX1, RUNX1T1, SBDS, SDHAF2, SDHB, SDHC, SDHD, SEPTIN5, SEPTIN6, SET, SETD2, SFPQ, SH3GL1, SLC45A3, SMAD4, SMARCA4, SMARCB1, SMC2, SMC4, SMO, SOCS1, SRGAP3, SRSF3, SS18, SS18L1, SSX1, SSX2, SSX4, STK11, SUFU, SUZ12, SYK, TAF15, TAL1, TAL2, TCEA1, TCF12, TCF3, TCL1A, TET1, TET2, TFE3, TFEB, TFG, TFPT, TFRC, THRAP3, TLX1, TLX3, TMPRSS2, TNFRSF17, TOP1, TP53, TPM3, TPM4, TPR, TRA, TRB, TRD, TRIM24, TRIM27, TRIM33, TRIP11, TSC1, TSC2, TSHR, TTL, USP6, VHL, WAS, WRN, WT1, XPA, XPC, ZBTB16, ZMYM2, ZNF331, ZNF384, ZNF521
